Paper: PMC13809665
Gene lists read by software from the paper's tables and supplementary files (Rummagene). Names were converted to human gene symbols, whatever the organism studied; row order is not kept.

Column: 41420_2026_3298_MOESM2_ESM.xlsx-5B-E_qPCR_1-Unnamed_4
Genes (5): BAK1, BBC3, CNR2, GAPDH, TCEAL1

Column: 41420_2026_3298_MOESM2_ESM.xlsx-5B-E_qPCR_2-Unnamed_4
Genes (11): BAD, BAK1, BAX, BBC3, BCL2L11, BID, CNR1, CNR2, GAPDH, MYC, PMAIP1

Column: 41420_2026_3298_MOESM2_ESM.xlsx-5B-E_qPCR_3-Unnamed_4
Genes (12): BAD, BAK1, BAX, BBC3, BCL2, BID, CNR1, CNR2, GAPDH, MYC, PMAIP1, TCEAL1

Column: 41420_2026_3298_MOESM2_ESM.xlsx-5B-E_qPCR_4-Unnamed_4
Genes (11): BAD, BAK1, BAX, BBC3, BID, CNR1, CNR2, GAPDH, MYC, PMAIP1, TCEAL1

Column: 41420_2026_3298_MOESM2_ESM.xlsx-S5B-D_S6C-D_qPCR_1-Unnamed_4; 41420_2026_3298_MOESM2_ESM.xlsx-S5B-D_S6C-D_qPCR_2-Unnamed_4; 41420_2026_3298_MOESM2_ESM.xlsx-S5B-D_S6C-D_qPCR_3-Unnamed_4
Genes (5): BAK1, BAX, CNR1, CNR2, GAPDH
